Source: Rummagene, which extracts columns of genes from supplementary tables. Genes are given as human symbols even where the study used another organism, and not in the table's order.

Genes (221): ABCB4 ACSL1 ADGRL4 ADORA2B AGA AK5 AKR1B1 ALDH1A3 AP1S2 APOBEC3B ARMCX2 ARPC1B ATP2B4 AXL BCAP29 BCHE BDKRB2 BET1 BHLHE41 BNIP3 C3 CALU CARD10 CAV2 CBFB CCNA1 CD24 CD44 CD55 CD58 CD74 CDCA3 CDH13 CDK2AP2 CEP15 CHST15 CLCN3 CLEC11A CLGN COL13A1 COL18A1 COL5A2 COTL1 CPM CTHRC1 CTSB CTSC CXCL1 CXCL6 CXCL8 CXXC5 CYBA CYP1B1 DHFR DIRAS3 DNER DUSP6 EFEMP1 EREG ESM1 ETS1 F11R F2R F2RL1 F2RL2 FADS1 FAM3C FEZ1 FIS1 FKBP9 FN1 FOSL1 FOXG1 FRMD6 FXYD6 GALNT7 GATAD1 GCH1 GJB2 GLG1 GNG11 GPX3 GSN GTSE1 GYG1 H2AJ HDHD5 HLA-B HLA-C HMGA2 HMGB1 HNRNPH1 HOXA9 HOXB6 HTRA1 ICAM1 ID1 ID2 IGFBP7 IL13RA1 IL1B IL33 IQGAP2 ISYNA1 ITFG1 JUND JUP KCNJ15 KIF20A KRT19 L1CAM LAMA4 LAMB1 LGALS3 LGR5 LIF LIPG LUM MAB21L1 MAP1LC3B MDFIC MFGE8 MGME1 MGST1 MLLT11 MMP14 MRPS2 MXD4 MYC NCAPH NETO2 NMNAT2 NOP56 NRGN NRK NSD2 NTRK2 NUSAP1 OSBPL10 PCDHGA1 PCDHGA11 PCDHGA3 PCDHGC3 PDIA4 PDLIM5 PEG10 PHTF1 PLAC8 PLTP POLR1D PON2 PRAME PRSS23 PTGS1 PTX3 PXN QPCT RAB27A RAB31 RAP2B RBP1 RGS10 RIN2 RNASET2 RPN2 RRM2 S100A1 S100A11 SACK1D SAMM50 SCG5 SDC4 SEC14L1 SEMA3C SERPINE1 SERPINH1 SGCE SGO2 SLC14A1 SLC16A6 SLC2A10 SLC7A7 SMAD1 SMAD3 SOD2 SPP1 SPTLC2 SSPN SSR3 STC1 STMN3 SUSD6 SYNGR1 SYTL2 TAOK3 TBX3 TCIM TFPI2 TIMP3 TK1 TM4SF1 TMEM97 TMX4 TNC TNFAIP6 TNFRSF11B TNFSF10 TPBG TRIB2 TRIM55 TRIO TSPAN13 TSPAN5 TUBG1 TUSC3 UGDH UHRF2 VCAM1 VEGFA WNK4 ZWINT
Column: 1471-2407-6-54-S4.xls-278_genes_confirmed_on_both-Unnamed_5
Caption: A complete list of these 278 genes is included in the Supplementary Data [see **Additional file 4**]  Additional file 4Supplementary Table 4 – excel spreadsheet – TableS4.xls Genes significantly altered by SAM analysis on both AB and Affymetrix platforms (q < 3%, fold change > 1.5)  Click here for file

Genes (1886): AAMDC ABCA1 ABCA7 ABCB4 ABCC3 ABCE1 ABCF2 ABCG2 ABHD2 ABHD5 ABHD6 ABI3 ABLIM1 ABR ABTB3 ACAA2 ACADVL ACOT4 ACSL1 ACTR3B ACYP2 ADA ADAM12 ADAM8 ADAMTS10 ADAMTS2 ADAMTS5 ADAT1 ADCK1 ADCK2 ADCY6 ADGRE1 ADGRE2 ADGRL2 ADORA2B ADPGK ADRB3 ADSS1 AFAP1L2 AGA AGAP3 AGR2 AGTRAP AGXT2 AHRR AIG1 AJAP1 AK3 AK5 AKAP13 AKAP7 AKAP8L AKIP1 AKR1B1 AKR1C3 AKTIP ALDH1A3 ALDH2 ALG12 ALG6 AMIGO3 AMN AMPD3 ANAPC7 ANGPT1 ANKH ANKRD37 ANKS6 ANO1 ANPEP ANTXR1 ANXA3 ANXA4 ANXA5 AP1S2 APBB1IP APCDD1 APIP APLF APLP2 APOBEC3B APOBEC3D APOBR APOL1 APOL2 APRT AREG ARF3 ARF6 ARFGAP3 ARFRP1 ARG2 ARHGEF16 ARHGEF4 ARID1B ARID3A ARL2 ARL2BP ARL6IP5 ARMC10 ARMCX2 ARNT2 ARPC1B ARSD ASAP3 ASB13 ASB2 ASB8 ASF1A ASF1B ASIC2 ASPH ASRGL1 ASS1 ATF3 ATF5 ATF7IP2 ATP10A ATP10D ATP13A3 ATP1B1 ATP2B1 ATP2B4 ATP5MF ATP6AP1 ATP6V0A2 ATP6V0C ATP6V1B2 ATP6V1F ATP8B1 ATPAF1 ATXN1 ATXN3 AUTS2 AVEN AXL B3GALT6 B3GNT5 B4GALT4 B4GALT5 B4GALT6 BAALC BACE1 BACE2 BAMBI BANK1 BAZ1A BAZ2A BAZ2B BBOF1 BBS2 BBS4 BBS7 BCAP29 BCAP31 BCAR1 BCHE BCL11A BCL2A1 BCL7A BCL9 BCOR BDH2 BDKRB1 BDKRB2 BDNF BET1 BET1L BEX1 BGLAP BHLHE41 BIN1 BIRC5 BLM BLMH BLVRA BMP2 BMP8A BNIP3 BNIP3L BOP1 BPIFB3 BPNT1 BPTF BRI3 BRMS1 BSCL2 BST1 BTG2 BTG3 BTN2A1 BTN2A2 BTN3A2 BTN3A3 C14orf39 C19orf33 C1QTNF1 C1QTNF4 C1QTNF5 C1S C1orf21 C21orf58 C3 C5 C6orf136 C9orf40 C9orf43 C9orf72 CA2 CABLES1 CABP4 CABYR CACNA1E CACNA2D3 CACNG6 CADM1 CADPS2 CALU CAMK1G CAMK4 CAMLG CAPG CAPN2 CAPNS2 CARD10 CARD6 CARMIL1 CASP1 CASP4 CASP5 CASP8 CAV2 CAVIN3 CBFA2T3 CBFB CBL CBLL1 CBR1 CBR3 CBX7 CCDC106 CCDC183 CCDC198 CCL20 CCL28 CCNA1 CCNC CCND1 CCND2 CCND3 CCPG1 CCR10 CCR7 CCS CCT6B CD163L1 CD19 CD1D CD24 CD44 CD55 CD58 CD69 CD70 CD74 CD80 CD81 CD82 CD9 CDADC1 CDAN1 CDC25A CDC42EP2 CDC42EP3 CDC45 CDC6 CDCA3 CDCA5 CDCP1 CDH11 CDH13 CDH5 CDH6 CDK14 CDK2AP2 CDKL1 CDKL5 CDO1 CDV3 CEACAM21 CEBPB CEBPD CELSR1 CELSR2 CENATAC CENPA CENPI CENPM CENPQ CEP15 CEP41 CERCAM CFB CGB7 CGB8 CGREF1 CHD2 CHEK2 CHGB CHI3L1 CHL1 CHMP1B CHMP2A CHN1 CHPF CHRM1 CHRNA1 CHRNA9 CHST1 CHST14 CHST15 CHST2 CHST3 CHST4 CHST7 CHSY1 CHTF18 CITED4 CIZ1 CKAP4 CKS1B CLBA1 CLCN1 CLCN3 CLDN1 CLDN12 CLDN2 CLDN4 CLEC11A CLEC2B CLGN CLIC1 CLIC6 CLIP3 CLK2 CLOCK CLSTN2 CLSTN3 CLU CLYBL CMKLR1 CMTM4 CNGA1 CNOT12 COCH COG4 COL11A1 COL13A1 COL18A1 COL19A1 COL23A1 COL27A1 COL4A2 COL4A4 COL4A5 COL5A1 COL5A2 COL6A3 COL7A1 COLEC12 COPS6 COPZ2 COQ8A COTL1 COX6B2 COXFA4L3 CPA4 CPEB1 CPM CPNE8 CPOX CPT1C CPXM1 CREB3L3 CREB3L4 CREBBP CREG1 CRIM1 CRLF1 CRYAB CRYGA CRYM CSF1R CSF2 CSF3 CSGALNACT1 CSGALNACT2 CSRP2 CST1 CST2 CTBS CTDSP2 CTHRC1 CTNND2 CTNS CTSB CTSC CTSO CTSS CTSV CUL1 CUL7 CUX1 CX3CL1 CXCL1 CXCL2 CXCL3 CXCL5 CXCL6 CXCL8 CXCR4 CXXC5 CYB561 CYB5R2 CYBA CYFIP2 CYP11A1 CYP1B1 CYP21A2 CYP2C8 CYP2R1 CYP2S1 CYSTM1 CYTH1 DCAF12L1 DCDC2 DCLRE1B DCN DDAH1 DDIT4L DDT DDX18 DDX52 DECR2 DEFB123 DENND2B DEPP1 DFFB DGAT2 DGCR6L DGKI DGLUCY DHCR24 DHFR DHRS7 DHTKD1 DHX32 DHX38 DHX40 DIRAS3 DISP2 DKK1 DLL1 DMC1 DMRTB1 DNASE1L1 DNER DNTTIP1 DOCK11 DOCK2 DOCK6 DOK4 DPAGT1 DPM3 DPP4 DPP9 DPYD DPYSL3 DRC2 DRC4 DRD2 DRG1 DSC2 DSC3 DSE DSG2 DSP DST DTWD1 DUS4L DUSP10 DUSP16 DUSP21 DUSP3 DUSP4 DUSP6 DUSP8 DYNC2LI1 DYRK3 EAF2 EBPL ECE1 ECH1 ECHDC3 ECM1 EDEM3 EEF1D EEFSEC EFEMP1 EFNA1 EGFR EGLN3 EGR2 EHMT2 EIF2S3 EIF3E ELF1 ELF3 EME1 EML2 EMP2 ENG ENOX2 ENPP1 ENPP2 ENTPD1 ENTPD3 ENTPD6 EPB41L1 EPDR1 EPS15L1 ERAP1 ERAP2 EREG ERLEC1 ERO1B ESM1 ESR2 ETHE1 ETS1 EVI2A EXD2 EXO1 EXOC3 EXOC4 EXOSC3 EXOSC4 EXOSC5 EXPH5 EXT2 EYA2 EYA3 EZH2 F11R F12 F2R F2RL1 F2RL2 F8 F8A1 FADS1 FAHD2A FAM162A FAM184A FAM3C FAM50B FAM8A1 FANCF FANCG FANK1 FAS FASN FASTK FBL FBLN2 FBN1 FBN2 FBRS FBXL4 FBXO16 FBXO32 FBXW4 FCER1G FDXR FEM1C FERD3L FERMT1 FEZ1 FGD1 FGD3 FGF1 FGF7 FGFRL1 FHIP2B FHOD1 FIS1 FKBP10 FKBP11 FKBP14 FKBP1B FLII FLNA FLRT2 FLT4 FN1 FNBP1 FNDC4 FOS FOSL1 FOXC1 FOXG1 FOXH1 FOXRED1 FOXS1 FPR1 FRMD4A FRMD6 FRZB FSCN1 FUCA1 FUCA2 FURIN FXYD6 FYN FZD7 G6PD GABBR1 GABBR2 GABRE GADD45B GALC GALNS GALNT10 GALNT11 GALNT12 GALNT14 GALNT4 GALNT5 GALNT6 GALNT7 GALNT9 GAS7 GATA2 GATA3 GATAD1 GBF1 GBP2 GBX2 GCH1 GCLM GDAP1 GDI1 GFAP GFI1 GFI1B GFOD1 GFRA1 GFRA4 GGA2 GGT7 GHRH GJB2 GJB3 GJB6 GJD4 GK GLB1L GLDC GLG1 GLI2 GLIS3 GLS GLYATL2 GMEB1 GNAI2 GNB1 GNB2 GNB5 GNG11 GNG4 GNGT2 GNRH1 GOLM2 GPC1 GPD2 GPNMB GPR107 GPR142 GPR15 GPR160 GPR19 GPR37 GPR65 GPR78 GPRC5A GPRC5D GPT2 GPX1 GPX3 GRB14 GRB7 GREB1 GRHPR GRIA3 GRK5 GRPEL1 GSDME GSK3A GSN GSPT1 GSTA4 GSTT1 GTF3C1 GTSE1 GULP1 GYG1 GYPE GZF1 H1-2 H1-4 H2AC25 H2AC6 H2AJ H2BC14 H2BC9 H3C11 H3C6 H3C7 H3C8 H4C16 H4C6 H4C9 HABP2 HAPLN1 HAS2 HAVCR1 HBEGF HCN1 HDAC1 HDAC11 HDHD5 HEBP2 HERC2 HEXA HFE HGD HHIP HIBCH HIC2 HIF1A HINT1 HIPK1 HIRA HIVEP1 HIVEP2 HK2 HLA-A HLA-F HLA-G HMGA2 HMGB1 HMOX1 HNF1B HNMT HNRNPA1 HNRNPH1 HOMER1 HOMER2 HOOK1 HOXA10 HOXA11 HOXA2 HOXA4 HOXA7 HOXA9 HOXB13 HOXB6 HOXC10 HPSE HSD11B1 HSD17B11 HSD17B2 HSD17B3 HSD17B4 HSD17B8 HSPA1B HSPA1L HTATIP2 HTRA1 HTRA3 HYAL2 ICA1 ICAM1 ID1 ID2 IDS IDUA IFI27L2 IFIT1 IFNAR2 IFRD1 IGF2 IGF2R IGFBP1 IGFBP2 IGFBP3 IGFBP7 IGSF8 IL13RA1 IL13RA2 IL15RA IL17F IL1A IL1B IL1R1 IL21R IL24 IL32 IL33 IL4I1 IL4R IL6 IL7R ILKAP IMMP2L ING5 INHA INPP4B INPP5A INPP5F IP6K1 IQGAP1 IQGAP2 IRAK2 IRAK3 IRF2 IRF6 IRX3 ISG20 ISYNA1 ITFG1 ITGA2 ITGA3 ITGA4 ITGA7 ITGAV ITGAX ITGB8 ITIH6 ITPKC ITPR1 ITPR3 ITPRIPL1 JADE2 JAG1 JAM2 JAZF1 JUP KARS1 KATNB1 KCND2 KCNG4 KCNIP3 KCNIP4 KCNJ12 KCNJ14 KCNJ15 KCNJ16 KCNJ8 KCNK12 KCNK4 KCNS1 KCTD1 KCTD14 KCTD4 KCTD9 KHDC1 KHK KIAA1217 KIF11 KIF13A KIF1B KIF20A KIF5A KIZ KL KLF10 KLF12 KLF15 KLF7 KLHDC1 KLHL27 KLHL3 KLHL36 KLHL5 KLK15 KMT2E KNL1 KPTN KRT31 KRT32 KRT33B KRT34 KRT4 KRT71 KRT72 KRTAP1-1 KRTAP12-1 KYNU L1CAM LACTB2 LAIR2 LAMA1 LAMA2 LAMA4 LAMB1 LAMB2 LAMB3 LAMC2 LAPTM5 LAT LAX1 LCE1E LCP1 LDLR LDLRAD4 LENG1 LGALS1 LGALSL LGMN LGR4 LGR5 LGR6 LHX1 LIF LIMA1 LIMK2 LIN7B LIPG LLGL1 LMX1B LOX LOXL2 LPAR6 LPL LPXN LRBA LRFN5 LRMDA LRP1 LRP8 LSAMP LSM11 LTBP3 LTBP4 LTBR LTC4S LUC7L LUM LY6E LYN LZIC MAB21L1 MAF MAGED1 MAL2 MALL MAMLD1 MAN1A2 MAN2A1 MAN2A2 MAN2B1 MAN2C1 MAOA MAP1A MAP1LC3B MAP1S MAP2K3 MAP3K14 MAP3K20 MAP3K3 MAP3K5 MAP3K7CL MAP3K8 MAP4K3 MAPK13 MAPK6 MAPK8IP2 MAPKAPK2 MAPRE2 MARK2 MAT2A MATN2 MBTPS1 MCAM MCC MCM10 MCM5 MCM8 MDGA1 MDK MECOM MECP2 MED13 MED25 MEF2A MEOX1 MERTK MESP1 MEST METTL25B MFAP3 MFGE8 MFHAS1 MGAT4B MGME1 MGMT MGST1 MGST2 MIB1 MICAL1 MICALL1 MID1 MIPOL1 MKRN1 MLLT11 MLYCD MME MMP10 MMP14 MMP15 MMP16 MMP23B MMP3 MMP7 MND1 MNS1 MOAP1 MOB3C MOCOS MOCS1 MOGS MORC4 MOSPD3 MOXD1 MPDU1 MPG MPRIP MRE11 MRGPRX3 MRPL27 MRPL45 MRPL46 MRPS12 MRPS2 MRPS21 MSI2 MSRB2 MST1 MSX2 MTCP1 MTFP1 MTPN MTRF1 MVP MXD4 MXI1 MYBL2 MYC MYD88 MYEF2 MYL5 MYL9 MYOM2 MYT1 N4BP2 NAB1 NAGLU NAIF1 NAMPT NANS NAP1L1 NAPRT NAT2 NBL1 NCALD NCAM1 NCAM2 NCAPH NCBP3 NCK2 NCSTN NDC80 NDRG1 NDUFA12 NDUFA5 NECAB2 NECTIN3 NEDD9 NEFL NEGR1 NEIL1 NEK3 NEO1 NETO2 NEXN NF1 NFATC1 NFATC3 NFE2L3 NFKB1 NFKBIA NFKBIZ NGEF NHERF1 NID2 NIP7 NIPSNAP1 NISCH NKX2-5 NLN NLRC5 NME4 NME5 NME9 NMNAT2 NMT2 NMUR1 NNAT NNMT NOG NOP16 NOP56 NOVA1 NOX4 NPFFR2 NPM1 NPRL3 NPTXR NPY NR2F1 NR4A2 NREP NRG1 NRGN NRP2 NRTN NSD2 NSUN6 NT5DC1 NT5E NTRK2 NUBP1 NUDT11 NUDT14 NUDT2 NUP107 NUP210 NUP50 NUP98 NUSAP1 NXPH3 OAS1 OASL OBI1 OCA2 ODC1 OGDH OIP5 OLA1 OLFML3 OPTN OR1D2 OR2H2 OR2J2 OR7C2 ORAI2 ORC1 OSBPL10 OSGIN2 OSTM1 OTUB2 OTUD4 OXR1 OXTR P2RX4 P2RX5 P2RX6 P2RY6 P3H1 P3H2 P3H3 P3H4 P4HTM PAK3 PALMD PAM PAQR5 PAX6 PAX8 PBRM1 PCBD1 PCK2 PCLAF PCNX4 PCSK5 PCSK9 PDE2A PDE3A PDGFA PDGFRL PDIA4 PDK1 PDLIM2 PDLIM3 PDLIM5 PDP2 PDSS1 PDZD2 PDZK1IP1 PECAM1 PER1 PER3 PERP PEX1 PEX12 PFDN1 PFKFB4 PFKL PFN4 PGAM2 PGAP6 PGBD4 PGBD5 PGM2L1 PGM5 PHC2 PHF21A PHKA1 PHLDA2 PHTF1 PIAS2 PIF1 PIGM PIK3CD PIK3R1 PILRA PILRB PIM1 PIN4 PIP5KL1 PITPNC1 PKD2 PKIB PKM PKMYT1 PLA2G7 PLAAT3 PLAAT4 PLAC8 PLAGL1 PLAUR PLCB4 PLCE1 PLCG2 PLD1 PLD3 PLEC PLEKHA6 PLGRKT PLK1 PLOD1 PLOD3 PLP2 PLPP3 PLPP7 PLSCR2 PLTP PLXNB1 PLXND1 PMCH PML PNPLA3 POFUT1 POLE3 POLR1D POLR1E POLR3B POLR3H POMT1 PON2 POT1 PPAN PPARGC1B PPIC PPIL2 PPIL6 PPL PPP1R3C PPP2R2B PPP3CC PPP6R2 PPRC1 PRAME PREX1 PRICKLE1 PRKCD PRKCE PRKCZ PRKD3 PRKG2 PROKR2 PROM1 PRSS12 PRSS2 PRSS23 PRSS41 PRUNE1 PSAP PSAT1 PSMB9 PSMC2 PSMD5 PSMD7 PSMF1 PTAFR PTER PTGDS PTGFR PTGIS PTGR2 PTGS1 PTGS2 PTHLH PTPN22 PTPRD PTPRE PTPRK PTPRU PTS PTX3 PVALB PXDC1 PXMP4 QDPR QNG1 QPCT RAB1B RAB27A RAB2B RAB31 RAB32 RAB33B RAB3B RABGEF1 RAC2 RAD18 RAD51AP1 RAD51B RAD51C RAD51D RAMP1 RAN RAP2B RASAL2 RASD1 RASGEF1C RASGRF2 RASSF1 RBMS1 RBMS2 RBP1 RBP7 RBPMS2 RCC2 RCL1 RDX RECQL4 REL RELL2 RFC1 RFC3 RFC5 RGCC RGL1 RGMB RGS10 RGS12 RGS17 RGS4 RHBDD3 RHBDF1 RHEB RHEBL1 RHOB RHOJ RIC8B RIF1 RIMS2 RIN2 RIOK2 RIPK2 RLN2 RNASEH2A RNASEH2C RNASEL RNASET2 RND2 RNF111 RNF135 RNF138 RNF144A RNF144B RNF146 RNF2 RNF217 ROBO4 ROR1 ROR2 RPA1 RPL32 RPL39L RPL7A RPN2 RPP30 RPP40 RPS3 RPS6KA3 RPS6KA4 RRAD RRAGD RRP7A RRS1 RSF1 RSPH3 RTBDN RTKN RTKN2 RTN2 RWDD2A RWDD3 S100A1 S100A10 S100A11 S100A2 S100A5 S100A6 S100Z SAA1 SAA4 SACK1D SAMM50 SAP18 SAT1 SATB1 SAXO6 SBSN SCARA3 SCARB1 SCARB2 SCD5 SCEL SCG2 SCG5 SCHIP1 SCMH1 SCML2 SCML4 SCRN1 SCRN3 SDC2 SDC4 SDF2L1 SDHAF3 SDHAF4 SDSL SEC14L1 SEC14L2 SEC24D SECTM1 SELENBP1 SELENOW SELP SELPLG SEMA3A SEMA3B SEMA3C SEMA5A SERAC1 SERF1A SERINC5 SERPINB1 SERPINB3 SERPINB4 SERPINB6 SERPINB7 SERPINE1 SERPINE2 SERPINH1 SERPINI1 SESTD1 SF3B3 SFPQ SFR1 SGCE SGO2 SGTB SH3BP4 SH3GL3 SH3PXD2B SHISA5 SHROOM2 SHROOM3 SHTN1 SIM2 SIRPB1 SIX1 SIX5 SKA3 SLC11A2 SLC12A7 SLC14A1 SLC16A2 SLC16A4 SLC16A5 SLC16A6 SLC16A7 SLC17A5 SLC18A1 SLC1A4 SLC22A1 SLC22A3 SLC24A1 SLC25A13 SLC25A26 SLC25A40 SLC27A4 SLC2A1 SLC2A10 SLC2A12 SLC2A5 SLC2A6 SLC30A1 SLC35B2 SLC35D1 SLC37A2 SLC39A11 SLC39A3 SLC39A8 SLC40A1 SLC43A1 SLC4A11 SLC4A2 SLC51A SLC66A3 SLC6A1 SLC7A7 SLC7A8 SLC9D1 SLCO2A1 SLCO3A1 SLCO4A1 SLITRK4 SLITRK5 SLX9 SMAD1 SMAD3 SMARCD3 SMCR8 SMO SMPD1 SMYD3 SNAPC4 SNN SNX10 SOAT2 SOCS4 SOD2 SORBS2 SORCS2 SOX7 SP110 SPAG8 SPANXD SPATA3 SPATA31E1 SPATS2 SPEG SPHK2 SPINK1 SPINT1 SPINT2 SPMIP4 SPN SPP1 SPRY1 SPTBN4 SPTLC2 SRCAP SREBF1 SRI SRPK2 SRPK3 SRPX2 SRSF12 SRSF7 SSPN SSR3 SSR4 SST SSTR1 SSX2IP ST3GAL1 ST3GAL3 ST6GALNAC2 ST7 ST8SIA1 ST8SIA4 ST8SIA5 STARD3NL STBD1 STC1 STC2 STEAP1 STIM1 STK26 STK39 STMN2 STMN3 STOX1 STX4 STXBP5 SUGCT SULT1A3 SULT2B1 SUMF2 SUN2 SUPT20H SUPT4H1 SURF2 SUSD2 SUSD6 SYNDIG1 SYNE1 SYNGR1 SYNGR3 SYNM SYT1 SYT5 SYTL2 TAF10 TAGLN TANK TAOK3 TAP1 TARDBP TBC1D14 TBCE TBL1X TBPL1 TBX3 TCEAL1 TCF15 TCF19 TCF21 TCF7 TCIM TCN2 TDRD7 TEAD2 TEAD3 TEC TENT4B TERF2 TERF2IP TES TEX14 TFCP2 TFPI2 TFPT TFRC THBD THBS1 THBS3 THEMIS2 THOC1 THYN1 TIMM8A TIMP2 TIMP3 TINAG TIPARP TK1 TLE4 TLN2 TLR2 TLR4 TM4SF1 TMC6 TMED4 TMEFF1 TMEFF2 TMEM131L TMEM132A TMEM17 TMEM208 TMEM243 TMEM245 TMEM47 TMEM54 TMEM97 TMPO TMPRSS2 TMX4 TNC TNF TNFAIP2 TNFAIP3 TNFAIP6 TNFRSF11A TNFRSF11B TNFRSF12A TNFRSF9 TNFSF10 TNFSF15 TNFSF9 TNIP1 TNKS TNNT1 TONSL TOP3B TPBG TPD52L1 TPK1 TPM3 TPM4 TPP1 TPT1 TRAF3IP2 TRAF4 TRAF5 TRAP1 TRAPPC2 TREM1 TREX1 TRHDE TRIM14 TRIM2 TRIM28 TRIM34 TRIM36 TRIM4 TRIM47 TRIM55 TRIM56 TRIM58 TRIO TRIOBP TRIP13 TRIP6 TRNT1 TRPM2 TRPM4 TRPS1 TRPV4 TSACC TSC22D1 TSC22D3 TSFM TSGA13 TSLP TSPAN10 TSPAN13 TSPAN5 TSPAN7 TTC13 TTLL1 TUBB TUBE1 TUBG2 TUSC3 TWIST1 UBAC2 UBXN11 UBXN8 UGDH UGGT2 UHRF2 ULBP2 UNC45B UNG USH1C USHBP1 USP15 USP38 USP9Y UTP14A UTS2R VAMP1 VAMP4 VASH1 VASP VCAM1 VCPIP1 VEGFA VEGFB VGF VPS13C VPS4A VRK1 VTI1A VWA5A WASL WDR18 WDR91 WFDC2 WFIKKN1 WIPF1 WNK4 WNT11 WNT5B WNT7A WT1 WWC1 WWOX XAF1 XRCC3 YPEL1 ZBED3 ZBTB18 ZBTB22 ZBTB44 ZBTB7A ZCCHC14 ZCCHC2 ZDHHC11 ZDHHC14 ZDHHC7 ZFAND4 ZFHX3 ZFHX4 ZFP36 ZFP64 ZFPM1 ZFX ZFYVE1 ZFYVE16 ZFYVE21 ZKSCAN5 ZNF100 ZNF112 ZNF138 ZNF141 ZNF177 ZNF208 ZNF22 ZNF226 ZNF25 ZNF302 ZNF32 ZNF346 ZNF347 ZNF365 ZNF385A ZNF394 ZNF43 ZNF451 ZNF491 ZNF496 ZNF513 ZNF521 ZNF540 ZNF550 ZNF575 ZNF585B ZNF593 ZNF75A ZNF85 ZNF92 ZNRF1 ZPR1 ZSCAN2 ZSCAN20 ZW10 ZWINT ZYX
Column: 1471-2407-6-54-S1.xls-All_3478_Genes_from_ABI_1700-Unnamed_6
Caption: the AB analysis, 3478 unique genes were identified as affected by SV40 ST [see **Additional file 1**]  Additional file 1Supplementary Table 1 – excel spreadsheet – TableS1.xls All 3478 genes identified as changed by SV40 ST on the AB1700 Microarray  Click here for file

Genes (102): ADAMTS2 ADRB3 AHRR ANGPT1 AP1S2 ATP10A BDNF BNIP3 CACNA2D3 CAMK1G CARD10 CCL28 CD19 CD24 CHRM1 CLDN2 COCH COL13A1 COL4A4 COLEC12 CPXM1 CSRP2 CTNND2 CXCR4 DDAH1 DHFR DKK1 DLL1 DOCK2 DSC2 DSC3 EGLN3 EMP2 ESM1 ETS1 F2R F2RL1 F2RL2 FBLN2 FLT4 FOXG1 FRZB FXYD6 GLDC GNG4 GNGT2 HDHD5 HHIP HK2 HNRNPA1 HOXA10 HOXA2 HOXA7 HOXA9 HSD17B2 ID2 IGFBP1 KRT14 KRT19 LAMA1 MAB21L1 MATN2 MYC MYOM2 NCAM2 NEFL NNAT NNMT NOX4 NPM1 NRGN NTRK2 PHKA1 PLCE1 PTGS1 PTPRK RAMP1 RBMS2 RGS4 RHOB ROBO4 ROR2 SCEL SDF2L1 SLC22A3 SLC2A1 SLC2A5 SNN SOAT2 SOX7 STC2 STMN3 SUGCT TCF15 TCF21 THBS1 THY1 TIMP3 TINAG TMEFF2 TMEM97 ZBTB18
Column: 1471-2407-6-54-S5.xls-HES_sites_in_ST_activated_genes-Unnamed_1
Caption: conserved HES1 sites in their proximal promoters is given in the Supplementary Data [see **Additional file 5**]  Additional file 5Supplementary Table 5 – excel spreadsheet – TableS5.xls Conserved HES1 sites in promoters of ST upregulated genes  Click here for file

Genes (422): ABCB1 ABCB4 ACSL1 ACTB ADAMTS1 ADAMTSL1 ADD1 ADGRG1 ADGRL4 ADORA2B AGA AJUBA AK5 AKR1B1 ALCAM ALDH1A3 ALDOA AMACR ANOS1 AP1M1 AP1S2 AP2A1 APOBEC3B ARHGAP29 ARMCX2 ARPC1A ARPC1B ASAP1 ASNS ATP2B4 AURKA AURKB AXL B2M BBS2 BCAP29 BCHE BDKRB2 BET1 BHLHE40 BHLHE41 BNIP3 BUB1 C3 CAB39 CADM1 CALD1 CALU CAPZA2 CARD10 CASK CAV2 CBFB CCN1 CCN2 CCNA1 CCNB1 CCNI CD24 CD44 CD55 CD58 CD74 CDC20 CDC42 CDCA3 CDH13 CDK2AP2 CDKN2C CEP15 CGGBP1 CHST15 CHST6 CKS1B CLCN3 CLDN11 CLEC11A CLGN CLIC3 CMTM3 COL12A1 COL13A1 COL18A1 COL1A1 COL5A2 COL6A2 COTL1 CPM CTHRC1 CTNNB1 CTSB CTSC CXCL1 CXCL6 CXCL8 CXCR4 CXXC5 CYB5B CYBA CYP1B1 CYP51A1 DCAF5 DCBLD2 DDT DERA DHFR DIRAS3 DKK1 DLGAP5 DNAJA2 DNER DPP8 DRAP1 DSC3 DUSP6 ECI2 ECT2 EFEMP1 EGR1 EIF3D EMP1 EPB41L1 EREG ESM1 ETS1 EXT1 F11R F2R F2RL1 F2RL2 FADS1 FAF1 FAM167A FAM3C FEZ1 FIS1 FKBP1A FKBP9 FMNL2 FOSL1 FOXD1 FOXG1 FOXM1 FRMD6 FST FXYD6 FZD2 G0S2 GALNT7 GATAD1 GCH1 GJB2 GLG1 GNA13 GNG11 GPX3 GSN GTSE1 GULP1 GYG1 H2AJ H2AZ2 HDHD5 HLA-A HLA-B HLA-C HLA-G HLTF HMGA2 HMGB1 HNRNPH1 HNRNPUL1 HOMER1 HOXA9 HOXB6 HTRA1 ICAM1 ID1 ID2 IDH3B IER5 IGFBP4 IGFBP5 IGFBP7 IL13RA1 IL1B IL33 INHBA IQGAP2 ISYNA1 ITFG1 JUND JUP KHDRBS1 KIF20A KIF23 KIF2C KIF4A KRT19 L1CAM LAMA4 LAMB1 LGALS3 LGR5 LIF LIG1 LIPG LITAF LRR1 LRRC17 LRRFIP1 LUM MAB21L1 MAEA MAP1LC3B MCM6 MDFIC MED16 MEST MFGE8 MGME1 MGST1 MLLT11 MMP1 MMP14 MRC2 MRPS2 MRPS28 MSMO1 MT1G MT2A MVP MXD4 MYC NANS NAP1L1 NCAPH NEK6 NETO2 NMNAT2 NMT2 NOP56 NOP58 NOX4 NPC1 NPM1 NR2F1 NRGN NSD2 NTRK2 NUCKS1 NUSAP1 OSBPL10 PA2G4 PALM2AKAP2 PCDHGA1 PCDHGA11 PCDHGA3 PCDHGC3 PCLAF PDGFC PDIA4 PDK1 PDLIM2 PEG10 PFKP PHTF1 PIERCE2 PLAAT3 PLAC8 PLAGL1 PLEKHB2 PLK1 PLOD2 PLPP2 PLTP PMAIP1 PNMA2 POLR1D PON2 PPP1R15A PPP6R3 PRAME PRC1 PRKAR1A PRSS23 PRSS3 PSIP1 PSPC1 PTGS1 PTX3 PXDN PXN QPCT RAB27A RAB31 RASA3 RBBP4 RBMS1 RBP1 RBPJ RBPMS RECQL RGS10 RHOJ RIN2 RNASET2 RNF26 RPN2 RRM2 RRP1B S100A1 S100A11 SACK1D SAMM50 SAP18 SCARA3 SCG5 SDC4 SEC14L1 SEC61A1 SEMA3C SEMA4B SERPINB2 SERPINE1 SERPINH1 SET SFRP1 SGCB SGCE SGO2 SH3BGRL SH3GLB2 SHMT2 SKA3 SLC14A1 SLC16A6 SLC25A39 SLC2A10 SLC30A9 SLC60A2 SLC7A11 SLC7A5 SMAD1 SMAD3 SMNDC1 SMOX SMTN SNRNP200 SNRPD3 SNX5 SNX7 SOCS1 SOD2 SOX7 SOX9 SPANXA1 SPARC SPON1 SPP1 SPTLC2 SSBP3 SSPN SSR3 STC1 STMN3 SUPT16H SUSD6 SYNGR1 SYTL2 TACC3 TAGLN TAOK3 TAPBP TARDBP TBCB TBX3 TCIM TFPI2 TGM2 THSD1 TIMP3 TK1 TM4SF1 TM7SF2 TMEM200A TMEM9 TMEM97 TMX4 TNC TNFAIP6 TNFRSF11B TNFSF10 TOP2A TOX2 TPBG TPM1 TPRKB TRHDE TRIB2 TRIM55 TRIO TSC22D1 TSPAN13 TSPAN5 TTK TUBB6 TUBG1 TUSC3 UBE2E1 UGDH UHRF2 VAMP8 VCAM1 VEGFA WDR1 WNK4 WSB2 XRN2 YWHAE ZRANB1 ZWINT
Column: 1471-2407-6-54-S2.xls-Revised_Affymetrix_Analysis-Unnamed_6
Caption: identified increased by only 92 genes for a total of 548 significant genes [see **Additional file 2**]  Additional file 2Supplementary Table 2 – excel spreadsheet – TableS2.xls Genes significantly altered by SAM analysis using 15229 Affymetrix probe sets (q < 3%, fold change > 1.5)  Click here for file

Genes (22): AK5 BIRC5 CLDN2 CLDN4 CXCL3 CXCL5 DKK1 DLL1 ETS1 GADD45B GATA3 GFI1 GLI2 HOXB6 MID1 NCAM1 NTRK2 SERPINB3 STC2 WNT5B WNT7A WT1
Column: 1471-2407-6-54.nxml--Gene
Caption: technology, we selected an additional 23 genes for TaqMan assay based QRTPCR validation (Table **1**)  TaqMan assay based QRTPCR and Microarray Fold changes for 23 genes. Genes that were not significant on the Affymetrix column are indicated (n.s.). Twenty genes were validated and three showed little change (BIRC5, WNT7A, and ETS1)DLL1SERPINB3NTRK2STC2DKK1CLDN2AK5GLI2MID1WNT5BGADD45BHOXB6BIRC5WNT7AETS1GFI1CXCL3CLDN4NCAM1WT1CXCL5GATA3NOX5|SPESP1

Genes (135): ABCB1 ACTB ADD1 ADGRG1 AJUBA ALCAM ALDOA AMACR ANAPC1 ANOS1 AP1M1 ARHGAP29 ARPC1A ASAP1 ASNS AURKA AURKB B2M BHLHE40 BUB1 CADM1 CALD1 CAPZA2 CCN1 CCN2 CCNB1 CCNI CDC20 CDC42 CDKN2C CHST6 CLDN11 CLIC3 CMTM3 COL12A1 COL1A1 COL6A2 CTNNB1 CYP51A1 DCBLD2 DERA DNAJA2 DPP8 DRAP1 ECI2 ECT2 EGR1 EIF3D EIF5A2 EMP1 EXT1 FAM167A FKBP1A FOXD1 FOXM1 FZD2 G0S2 GNA13 H1-10 H2AZ2 HLA-A HOXB3 IDH3B IER5 IGFBP4 KHDRBS1 KIF2C KIF4A LIG1 LITAF LRR1 LRRC17 MAEA MCM6 MED16 MMP1 MRC2 MSMO1 MT1G MT2A MVP NAP1L1 NOP58 NPC1 NPM1 NUCKS1 PALM2AKAP2 PCLAF PDGFC PFKP PLOD2 PLPP2 PMAIP1 PPP1R15A PPP6R3 PSMB4 PSPC1 RASA3 RBBP4 RBMS1 RBPMS RNF26 SEC61A1 SEMA4B SERPINB2 SET SFRP1 SGCB SH3BGRL SH3GLB2 SLC30A9 SLC7A5 SMTN SNRPD3 SNX5 SPARC SPON1 SUPT16H TACC3 TAPBP TBCB THSD1 TM7SF2 TMEM200A TMEM9 TOP2A TOX2 TPM1 TSC22D1 TUBB6 UBE2E1 WDR1 YWHAE ZEB1 ZRANB1
Column: 1471-2407-6-54-S3.xls-178_Affymetrix_not_confirmed-Unnamed_5
Caption: genes called significant by the Affymetrix platform were not confirmed using the AB1700 [see **Additional file 3**]  Additional file 3Supplementary Table 3 – excel spreadsheet – TableS3.xls Genes identified as significant by Affymetrix, but not confirmed by AB1700  Click here for file

Paper: PMC1420312
